Paper: PMC11884561 (part 2 of 2)
Gene lists read by software from the paper's tables and supplementary files (Rummagene). Names were converted to human gene symbols, whatever the organism studied; row order is not kept.

Column: ADVS-12-2411233-s008.xlsx-DEGs_EMFvsEF-ensembl_gene_id
Genes (231): ABI3 ADAMDEC1 ADGRE1 ADGRE3 AIF1 ALOX5AP ANKRD44 APOE AQP9 ARHGAP9 ARHGDIB ATP8B4 BCL2A1 BTK C1QA C1QB C1QC C1orf162 C3AR1 CARD9 CCL2 CCL3 CCL3L3 CCL4 CCL7 CCL8 CCR5 CD101 CD14 CD163 CD180 CD209 CD300A CD300E CD300LB CD300LF CD33 CD38 CD4 CD48 CD52 CD53 CD84 CD86 CD93 CFP CH25H CHI3L1 CHIT1 CLEC4E CLEC5A CLEC7A CMKLR1 CNTLN COL8A2 CORO1A CR1 CSF1R CSF2RA CSF2RB CSF3R CSTA CYBB CYP1B1 DCANP1 DCSTAMP DDIT4 DOCK2 DOK2 DUSP2 ENPP2 EVI2A FCAR FCER1G FCGR1A FCGR2A FCGR2B FCGR3A FCN1 FERMT3 FGD3 FGR FLI1 FMNL1 FPR1 FPR2 FPR3 FXYD6 FYB1 GIMAP4 GIMAP6 GIMAP8 GLIPR2 GPNMB GPR162 GPR183 GPR34 GPR84 HACD4 HAMP HAVCR2 HCK HCLS1 HCST HK3 HLA-DMB HLA-DPA1 HLA-DPB1 HLA-DQA1 HLA-DRB5 IGSF6 IKZF1 IL16 IL4I1 IRAG2 ITGAL ITGAM ITGAX ITGB2 JAKMIP2 KLHL6 LAIR1 LAPTM5 LCP1 LCP2 LILRA1 LILRA2 LILRA5 LILRA6 LILRB1 LILRB2 LILRB3 LILRB4 LPL LRRC25 LRRK2 LSP1 LST1 LY86 MARCO MCTP1 MMP9 MNDA MPEG1 MRC1 MS4A4A MS4A6A MS4A7 MSR1 MT1H MYO1F MYO1G NCF1 NCF4 NCKAP1L NLRP3 NRROS OLFML2B OSCAR P2RY13 PARVG PECAM1 PIK3CG PIK3R5 PIK3R6 PLEK PLTP PRAM1 PREX1 PRKCB PTPN7 PTPRC PTPRO RASAL3 RASGRP4 RCSD1 RNASE2 ROBO2 RTN1 S100A8 S100A9 S100B SAMSN1 SASH3 SCIMP SELPLG SEMA6B SIGLEC1 SIGLEC10 SIGLEC11 SIGLEC14 SIGLEC7 SIGLEC9 SIRPB1 SIRPB2 SLA SLAMF7 SLAMF8 SLC12A5 SLC1A3 SLC2A5 SLC39A8 SLC43A3 SLC8A1 SNX20 SPI1 SPN SPP1 SRGN STAB1 STAC TBC1D10C TFEC TIFAB TIPE2 TLR2 TLR8 TMEM273 TMEM71 TNFAIP6 TREM1 TREM2 TRPM2 TRPV4 TYROBP VAV1 VCAM1 VSIG4 WAS WDFY4 WDR62

Column: ADVS-12-2411233-s008.xlsx-DEGs_EMFvsEF-external_gene_name
Genes (232): ABI3 ADAMDEC1 ADGRE1 ADGRE3 AIF1 ALOX5AP ANKRD44 APOE AQP9 ARHGAP9 ARHGDIB ATP8B4 BCL2A1 BTK C1QA C1QB C1QC C1orf162 C3AR1 CARD9 CCL2 CCL3 CCL3L3 CCL4 CCL7 CCL8 CCR5 CD101 CD14 CD163 CD180 CD209 CD300A CD300E CD300LB CD300LF CD33 CD38 CD4 CD48 CD52 CD53 CD84 CD86 CD93 CFP CH25H CHI3L1 CHIT1 CLEC4E CLEC5A CLEC7A CMKLR1 CNTLN COL8A2 CORO1A CR1 CSF1R CSF2RA CSF2RB CSF3R CSTA CYBB CYP1B1 DCANP1 DCSTAMP DDIT4 DOCK2 DOK2 DUSP2 ENPP2 EVI2A FCAR FCER1G FCGR1A FCGR2A FCGR2B FCGR2C FCGR3A FCN1 FERMT3 FGD3 FGR FLI1 FMNL1 FPR1 FPR2 FPR3 FXYD6 FYB1 GIMAP4 GIMAP6 GIMAP8 GLIPR2 GPNMB GPR162 GPR183 GPR34 GPR84 HACD4 HAMP HAVCR2 HCK HCLS1 HCST HK3 HLA-DMB HLA-DPA1 HLA-DPB1 HLA-DQA1 HLA-DRB5 IGSF6 IKZF1 IL16 IL4I1 IRAG2 ITGAL ITGAM ITGAX ITGB2 JAKMIP2 KLHL6 LAIR1 LAPTM5 LCP1 LCP2 LILRA1 LILRA2 LILRA5 LILRA6 LILRB1 LILRB2 LILRB3 LILRB4 LPL LRRC25 LRRK2 LSP1 LST1 LY86 MARCO MCTP1 MMP9 MNDA MPEG1 MRC1 MS4A4A MS4A6A MS4A7 MSR1 MT1H MYO1F MYO1G NCF1 NCF4 NCKAP1L NLRP3 NRROS OLFML2B OSCAR P2RY13 PARVG PECAM1 PIK3CG PIK3R5 PIK3R6 PLEK PLTP PRAM1 PREX1 PRKCB PTPN7 PTPRC PTPRO RASAL3 RASGRP4 RCSD1 RNASE2 ROBO2 RTN1 S100A8 S100A9 S100B SAMSN1 SASH3 SCIMP SELPLG SEMA6B SIGLEC1 SIGLEC10 SIGLEC11 SIGLEC14 SIGLEC7 SIGLEC9 SIRPB1 SIRPB2 SLA SLAMF7 SLAMF8 SLC12A5 SLC1A3 SLC2A5 SLC39A8 SLC43A3 SLC8A1 SNX20 SPI1 SPN SPP1 SRGN STAB1 STAC TBC1D10C TFEC TIFAB TIPE2 TLR2 TLR8 TMEM273 TMEM71 TNFAIP6 TREM1 TREM2 TRPM2 TRPV4 TYROBP VAV1 VCAM1 VSIG4 WAS WDFY4 WDR62

Column: ADVS-12-2411233-s006.xlsx-DEGs_EMFvsEM-ensembl_gene_id
Genes (622): AADAC ABCG2 ABCG8 ACKR3 ACP3 ACTA2 ACTG2 ADAM19 ADAM33 ADAMTS1 ADAMTS12 ADAMTS2 ADAMTS4 ADAMTS5 ADAMTS7 ADAMTSL4 ADGRA2 AEBP1 AJAP1 AK5 AKAP12 AKR1C4 AKT3 ALDH1A3 ALDH1L2 ALDOB ALPG ALPP ANGPT1 ANGPTL2 ANKRD22 ANKRD33B ANKRD36C ANPEP ANTXR1 ANXA13 ANXA6 APBA2 APBB1 APLP1 APOE AQP11 ARAP3 ARHGAP23 ARHGAP24 ARHGAP28 ARHGEF25 ARL4D ARSI ARSJ ATOH8 BASP1 BCL6 BCO1 BDNF BGN BHMT2 BMAL2 BNC1 BNC2 BOC C11orf96 C14orf132 C1R C1S C2CD4A C2CD4B CACNA1C CACNB1 CARD14 CARNS1 CAV1 CAVIN2 CAVIN3 CBLN2 CBR1 CCBE1 CCDC33 CCDC74A CCDC8 CCDC80 CCK CCN1 CCN2 CCN4 CD248 CD274 CD36 CDC14A CDC45 CDH11 CDH4 CDH6 CEACAM8 CEP112 CEP85L CERCAM CFH CFL2 CHAC1 CHAD CHIT1 CHL1 CHN1 CHP2 CHRD CHRM2 CHST3 CITED1 CLCA4 CLDN11 CLEC11A CLEC2B CLIP3 CLMP CNN1 CNRIP1 CNTFR CNTNAP1 COL12A1 COL1A1 COL1A2 COL3A1 COL4A5 COL4A6 COL5A1 COL5A2 COL6A2 COL6A3 COL8A1 COLEC10 COPZ2 CORO2B COX7A1 CPA2 CPED1 CPM CPZ CREB3L3 CRIP2 CRISPLD2 CRYAB CSF2 CSPG4 CSRP2 CST1 CTHRC1 CTPS1 CTSK CTXN1 CXCL1 CXCL14 CXCL2 CXCL3 CYGB CYP26B1 CYP2C19 DCHS1 DCN DDR2 DENND2A DKK3 DLC1 DLL4 DPYSL3 DUOX2 DUOXA2 DZIP1 E2F7 EBF4 EDA2R EDIL3 EDNRA EDNRB EFS EGR1 EHD2 ELOVL4 EMID1 EMILIN1 EML1 EMP3 ENKUR ENPP2 EPHA4 ERFE ETV1 F2RL2 FABP2 FAM120C FAM167A FAM171B FAM20C FAM227A FAM229B FANCB FAP FAT4 FBLN1 FBLN2 FBLN5 FBN1 FBN2 FBXL7 FERMT2 FEZ1 FGF1 FGF2 FGF5 FGF7 FGFR1 FHL1 FHL3 FIBIN FJX1 FKBP10 FKBP7 FLNA FLNC FMN2 FMO5 FMOD FN1 FOSL1 FOXF1 FOXF2 FRMD6 FST FSTL1 FZD8 GADD45B GALNT15 GBA3 GDF6 GFPT2 GFRA1 GGT5 GINS4 GJA1 GLI2 GLI3 GLRA2 GLT8D2 GNB4 GNG11 GPC3 GPR176 GPR37 GPSM1 GPX7 GPX8 GREM1 GREM2 GYPC HAS2 HDGFL3 HEG1 HELB HGF HIP1 HK1 HMGA2 HOXB2 HOXB3 HOXB4 HOXB5 HOXB6 HS3ST3A1 HS3ST3B1 HSD17B2 HSPB6 HSPB8 HTR3A HTRA3 ICAM1 IER3 IFITM1 IFITM2 IFITM3 IGDCC4 IGF2 IGFBP1 IGFBP5 IGFBP6 IGFBP7 IKZF2 IL11 IL13RA2 IL1R1 IL27RA IL33R IL6 IL7R INHBA INMT IQCK ISLR ITGA11 ITGA4 ITGA5 ITGA8 ITGB3 ITLN1 ITPRIP JAM3 JCAD KCNE4 KCNJ2 KCNQ4 KHDRBS3 KIAA1755 KIF15 KIF18A KIRREL3 KLF2 KLHL5 KRT16 KRT17 KRT6A KRT6B KRTAP1-5 KRTAP2-3 L1CAM LARP6 LAYN LCN2 LDOC1 LEMD1 LGALS1 LHFPL6 LIN7A LMCD1 LOC102724428 LOC728392 LOX LOXL2 LRCH2 LRP12 LRRC17 LRRC19 LRRN3 LTB4R2 LTBP2 MAB21L2 MAF MAN1C1 MAP1A MAP1B MAP2 MAP3K12 MAPK11 MAPK12 MASP1 MB MCAM MCM10 MDFI MEIS3 MEP1B MFAP2 MICU3 MITF MLLT11 MMP10 MMP12 MMP17 MMP2 MMP24 MMP3 MN1 MOXD1 MPDZ MPP2 MRC2 MRGPRF MS4A10 MSC MSN MSRB3 MT2A MTHFD1L MTTP MUC1 MUC4 MYBL2 MYL9 MYO5A NACAD NAV3 NCS1 NDP NES NEURL1B NEXN NID1 NKD2 NLRC5 NLRP1 NNMT NOG NOS2 NPB NR2F1 NR4A1 NRG1 NSG1 NT5DC2 NTM NTSR1 OIT3 OLFML3 OTC P3H2 PAMR1 PAPPA PBLD PCDH18 PDCD1LG2 PDE1C PDGFRA PDGFRB PDPN PDZK1IP1 PDZRN3 PHLDB2 PHYHD1 PI4K2B PID1 PIEZO2 PLA2G2A PLAT PLAU PMAIP1 PNMA8A POGLUT3 POPDC1 POPDC3 POSTN PPP2R2C PRICKLE2 PRKAR2B PRKD1 PRKG1 PRR16 PRRX1 PRRX2 PRSS27 PRUNE2 PSAT1 PSD PSG4 PTGER3 PTGES PTGFR PTGIS PTGS1 PTN PTPN13 PTPRS PTX3 PXDN RAB23 RARRES2 RASAL1 RBP2 RDX RECK REEP2 RFLNB RFTN1 RGMB RGS20 RIPOR3 RUNX2 S1PR3 SACK1A SALL1 SAMD11 SCARA3 SCARF2 SCG5 SCN9A SCUBE1 SELENOM SEMA6A SEPTIN5 SERPINA1 SERPINA3 SERPINB3 SERPINB7 SERPINE1 SERPINF1 SERPINF2 SERPING1 SFRP1 SGCE SGIP1 SI SIX1 SIX4 SLC16A8 SLC25A34 SLC26A3 SLC28A1 SLC3A1 SLC46A1 SLC46A3 SLC5A1 SLC6A14 SLC6A4 SLC6A9 SLC7A5 SLC7A6 SLC9A2 SLITRK5 SLITRK6 SLURP1 SLURP2 SMAD9 SMARCA1 SMIM24 SMTN SMURF2 SNAI2 SOCS2 SOCS3 SOX8 SPARC SPOCD1 SPOCK1 SPOCK2 SPON2 SRM SRPX SRPX2 SSC5D ST3GAL3 ST3GAL4 ST3GAL5 ST6GALNAC2 STC1 STC2 STEAP4 STING1 STMN2 STMN3 STRA6 STX1B SV2A SVEP1 SYDE1 SYNC SYNE1 SYT1 SYT11 TBX2 TCEAL7 TCF21 TCN1 TEK TENT5B TFAP2C TFPI2 TGFB1I1 TGFB2 TGFBI TGM2 THSD4 THY1 TIAM1 TIMP3 TMC1 TMEM100 TMEM119 TMEM132A TMEM158 TMEM200A TMEM225B TMEM47 TNC TNFRSF6B TNFSF8 TPM2 TPST1 TRPA1 TRPV2 TSHZ3 TSPYL5 TTC7B TTLL7 TUBA1A TWIST2 UBE2S UCHL1 UCN2 UHRF1 ULBP2 UNC93A USP44 VASN VAT1L VCAM1 VEGFC VEPH1 VGLL3 VIM VTCN1 WDR62 WFDC1 WFDC2 WFDC3 WNT5A WNT5B ZC3H12C ZCCHC24 ZEB1 ZNF185 ZNF469 ZNF521 ZNF667 ZNF804A ZNF844

Column: ADVS-12-2411233-s006.xlsx-DEGs_EMFvsEM-external_gene_name
Genes (621): AADAC ABCG2 ABCG8 ACKR3 ACP3 ACTA2 ACTG2 ADAM19 ADAM33 ADAMTS1 ADAMTS12 ADAMTS2 ADAMTS4 ADAMTS5 ADAMTS7 ADAMTSL4 ADGRA2 AEBP1 AJAP1 AK5 AKAP12 AKR1C4 AKT3 ALDH1A3 ALDH1L2 ALDOB ALPG ALPP ANGPT1 ANGPTL2 ANKRD22 ANKRD33B ANKRD36C ANPEP ANTXR1 ANXA13 ANXA6 APBA2 APBB1 APLP1 APOE AQP11 ARAP3 ARHGAP23 ARHGAP24 ARHGAP28 ARHGEF25 ARL4D ARSI ARSJ ATOH8 BASP1 BCL6 BCO1 BDNF BGN BHMT2 BMAL2 BNC1 BNC2 BOC C11orf96 C14orf132 C1R C1S C2CD4A C2CD4B CACNA1C CACNB1 CARD14 CARNS1 CAV1 CAVIN2 CAVIN3 CBLN2 CBR1 CCBE1 CCDC33 CCDC74A CCDC8 CCDC80 CCK CCN1 CCN2 CCN4 CD248 CD274 CD36 CDC14A CDC45 CDH11 CDH4 CDH6 CEACAM8 CEP112 CEP85L CERCAM CFH CFL2 CHAC1 CHAD CHIT1 CHL1 CHN1 CHP2 CHRD CHRM2 CHST3 CITED1 CLCA4 CLDN11 CLEC11A CLEC2B CLIP3 CLMP CNN1 CNRIP1 CNTFR CNTNAP1 COL12A1 COL1A1 COL1A2 COL3A1 COL4A5 COL4A6 COL5A1 COL5A2 COL6A2 COL6A3 COL8A1 COLEC10 COPZ2 CORO2B COX7A1 CPA2 CPED1 CPM CPZ CREB3L3 CRIP2 CRISPLD2 CRYAB CSF2 CSPG4 CSRP2 CST1 CTHRC1 CTPS1 CTSK CTXN1 CXCL1 CXCL14 CXCL2 CXCL3 CYGB CYP26B1 CYP2B6 CYP2C19 DCHS1 DCN DDR2 DENND2A DKK3 DLC1 DLL4 DPYSL3 DUOX2 DUOXA2 DZIP1 E2F7 EBF4 EDA2R EDIL3 EDNRA EDNRB EFS EGR1 EHD2 ELOVL4 EMID1 EMILIN1 EML1 EMP3 ENKUR ENPP2 EPHA4 ERFE ETV1 F2RL2 FABP2 FAM120C FAM167A FAM171B FAM20C FAM227A FAM229B FANCB FAP FAT4 FBLN1 FBLN2 FBLN5 FBN1 FBN2 FBXL7 FERMT2 FEZ1 FGF1 FGF2 FGF5 FGF7 FGFR1 FHL1 FHL3 FIBIN FJX1 FKBP10 FKBP7 FLNA FLNC FMN2 FMO5 FMOD FN1 FOSL1 FOXF1 FOXF2 FRMD6 FST FSTL1 FZD8 GADD45B GALNT15 GBA3 GDF6 GFPT2 GFRA1 GGT5 GINS4 GJA1 GLI2 GLI3 GLRA2 GLT8D2 GNB4 GNG11 GPC3 GPR176 GPR37 GPSM1 GPX7 GPX8 GREM1 GREM2 GYPC HAS2 HDGFL3 HEG1 HELB HGF HIP1 HK1 HMGA2 HOXB2 HOXB3 HOXB4 HOXB5 HOXB6 HS3ST3A1 HS3ST3B1 HSD17B2 HSPB6 HSPB8 HTR3A HTRA3 ICAM1 IER3 IFITM1 IFITM2 IFITM3 IGDCC4 IGF2 IGFBP1 IGFBP5 IGFBP6 IGFBP7 IKZF2 IL11 IL13RA2 IL1R1 IL27RA IL33R IL6 IL7R INHBA INMT IQCK ISLR ITGA11 ITGA4 ITGA5 ITGA8 ITGB3 ITLN1 ITPRIP JAM3 JCAD KCNE4 KCNJ2 KCNQ4 KHDRBS3 KIAA1755 KIF15 KIF18A KIRREL3 KLF2 KLHL5 KRT16 KRT17 KRT6A KRT6B KRTAP1-5 KRTAP2-3 L1CAM LARP6 LAYN LCN2 LDOC1 LEMD1 LGALS1 LHFPL6 LIN7A LMCD1 LOX LOXL2 LRCH2 LRP12 LRRC17 LRRC19 LRRN3 LTB4R2 LTBP2 MAB21L2 MAF MAN1C1 MAP1A MAP1B MAP2 MAP3K12 MAPK11 MAPK12 MASP1 MB MCAM MCM10 MDFI MEIS3 MEP1B MFAP2 MICU3 MITF MLLT11 MMP10 MMP12 MMP17 MMP2 MMP24 MMP3 MN1 MOXD1 MPDZ MPP2 MRC2 MRGPRF MS4A10 MSC MSN MSRB3 MT2A MTHFD1L MTTP MUC1 MUC4 MYBL2 MYL9 MYO5A NACAD NAV3 NCS1 NDP NES NEURL1B NEXN NID1 NKD2 NLRC5 NLRP1 NNMT NOG NOS2 NPB NR2F1 NR4A1 NRG1 NSG1 NT5DC2 NTM NTSR1 OIT3 OLFML3 OTC P3H2 PAMR1 PAPPA PBLD PCDH18 PDCD1LG2 PDE1C PDGFRA PDGFRB PDPN PDZK1IP1 PDZRN3 PHLDB2 PHYHD1 PI4K2B PID1 PIEZO2 PLA2G2A PLAT PLAU PMAIP1 PNMA8A POGLUT3 POPDC1 POPDC3 POSTN PPP2R2C PRICKLE2 PRKAR2B PRKD1 PRKG1 PRR16 PRRX1 PRRX2 PRSS27 PRUNE2 PSAT1 PSD PSG4 PTGER3 PTGES PTGFR PTGIS PTGS1 PTN PTPN13 PTPRS PTX3 PXDN RAB23 RARRES2 RASAL1 RBP2 RDX RECK REEP2 RFLNB RFTN1 RGMB RGS20 RIPOR3 RUNX2 S1PR3 SACK1A SALL1 SAMD11 SCARA3 SCARF2 SCG5 SCN9A SCUBE1 SELENOM SEMA6A SEPTIN5 SERPINA1 SERPINA3 SERPINB3 SERPINB7 SERPINE1 SERPINF1 SERPINF2 SERPING1 SFRP1 SGCE SGIP1 SI SIX1 SIX4 SLC16A8 SLC25A34 SLC26A3 SLC28A1 SLC3A1 SLC46A1 SLC46A3 SLC5A1 SLC6A14 SLC6A4 SLC6A9 SLC7A5 SLC7A6 SLC9A2 SLITRK5 SLITRK6 SLURP1 SLURP2 SMAD9 SMARCA1 SMIM24 SMTN SMURF2 SNAI2 SOCS2 SOCS3 SOX8 SPARC SPOCD1 SPOCK1 SPOCK2 SPON2 SRM SRPX SRPX2 SSC5D ST3GAL3 ST3GAL4 ST3GAL5 ST6GALNAC2 STC1 STC2 STEAP4 STING1 STMN2 STMN3 STRA6 STX1B SV2A SVEP1 SYDE1 SYNC SYNE1 SYT1 SYT11 TBX2 TCEAL7 TCF21 TCN1 TEK TENT5B TFAP2C TFPI2 TGFB1I1 TGFB2 TGFBI TGM2 THSD4 THY1 TIAM1 TIMP3 TMC1 TMEM100 TMEM119 TMEM132A TMEM158 TMEM200A TMEM225B TMEM47 TNC TNFRSF6B TNFSF8 TPM2 TPST1 TRPA1 TRPV2 TSHZ3 TSPYL5 TTC7B TTLL7 TUBA1A TWIST2 UBE2S UCHL1 UCN2 UHRF1 ULBP2 UNC93A USP44 VASN VAT1L VCAM1 VEGFC VEPH1 VGLL3 VIM VTCN1 WDR62 WFDC1 WFDC2 WFDC3 WNT5A WNT5B ZC3H12C ZCCHC24 ZEB1 ZNF185 ZNF469 ZNF521 ZNF667 ZNF804A ZNF844

Column: ADVS-12-2411233-s003.xlsx-DEGs_EMvsE-ensembl_gene_id
Genes (329): A1BG A2M ABCA1 ABI3 ADA2 ADAMDEC1 ADAMTS10 ADGRE1 ADGRE3 ADPRH AIF1 AKT3 ALOX5AP APOE AQP9 ARHGAP22 ARHGAP30 ARHGAP31 ARHGAP9 ARHGDIB BASP1 BCAT1 BCL2A1 BTK C19orf38 C1QA C1QB C1QC C1orf162 C3AR1 C5AR1 C5AR2 CALHM2 CARD9 CCL2 CCL3 CCL3L3 CCL4 CCL4L2 CCL7 CCN2 CCN4 CCR1 CCR5 CD101 CD14 CD163 CD300A CD300E CD300LB CD300LF CD33 CD38 CD4 CD48 CD52 CD53 CD83 CD84 CD86 CD93 CFP CHI3L1 CHIT1 CLEC2B CLEC4E CLEC5A CLEC7A CLK1 CMKLR1 CMTM3 COL23A1 COL8A2 COLEC12 CORO1A CR1 CSF1R CSF2RA CSF2RB CSF3R CSTA CX3CL1 CXCR4 CYBB CYP1B1 CYTH4 DCANP1 DCSTAMP DDIT4 DEPP1 DOCK10 DOCK2 DOCK8 DOK2 DPEP2 DRAM1 EGR1 EGR2 EMILIN1 EMP3 ENG EVI2A EVI2B FABP5 FBXO5 FCAR FCER1G FCGR1A FCGR2A FCGR2B FCGR3A FCN1 FERMT3 FGR FLI1 FLRT2 FLT1 FMNL1 FN1 FOLR2 FPR1 FPR3 FXYD6 FYB1 FZD8 G0S2 GAPT GAS7 GIMAP1 GIMAP4 GIMAP8 GIPC3 GLIPR1 GLIPR2 GMFG GNA15 GNB4 GNG2 GNRH1 GPNMB GPR141 GPR183 GPR34 GPR65 GPR84 GPSM3 GREM1 GSTM1 GYPC HACD4 HAMP HAVCR2 HCK HCLS1 HCST HK3 HLA-DPA1 HLA-DQA1 HLA-DRB5 HOMER3 HPDL HPGDS IGSF6 IKZF1 IL10RA IL16 IL4I1 IL6 IRAK3 ITGAX ITGB2 JAKMIP2 KCTD12 KLHL6 KYNU LAIR1 LAPTM5 LCP1 LCP2 LILRA1 LILRA2 LILRA5 LILRA6 LILRB1 LILRB2 LILRB3 LILRB4 LIMD2 LOC102724428 LPL LRRC25 LRRK2 LSP1 LST1 LY86 LY96 MAFB MAP10 MAP4K1 MARCHF1 MARCO MATK MMP9 MNDA MPEG1 MRAS MRC1 MS4A14 MS4A4A MS4A6A MS4A7 MSN MSR1 MT1H MT2A MYO1F MYO1G MYO5A NCF1 NCF4 NCKAP1L NFAM1 NHLRC1 NKAIN3 NLRP3 NRROS NUPR1 OLFML2B OSCAR PARVG PECAM1 PIK3CG PIK3R5 PLA2G7 PLCB2 PLEK PLEKHO1 PLK2 PLTP PRAM1 PREX1 PRKCB PTGS1 PTPN7 PTPRC PTPRO RASAL3 RASGRP3 RASGRP4 RCSD1 RFTN1 RGCC RNASE2 RSRP1 RTN1 S100A8 S100A9 S100B SAMSN1 SASH3 SCIMP SDC2 SELPLG SEMA4A SEMA6B SERPING1 SGK1 SIGLEC1 SIGLEC10 SIGLEC14 SIGLEC7 SIGLEC9 SIRPB1 SIRPB2 SLA SLAMF7 SLAMF8 SLC11A1 SLC12A5 SLC15A3 SLC1A3 SLC2A3 SLC2A5 SLC43A3 SLC8A1 SNX20 SOCS3 SPARC SPI1 SPN SPP1 SRGN ST8SIA4 STAB1 SYNE1 SYT11 TBC1D10C TCF4 TFEC THEMIS2 TIE1 TIFAB TLR1 TLR2 TLR8 TM6SF1 TMEM273 TMEM71 TNFAIP6 TNFSF13B TNFSF14 TRAF3IP3 TREM1 TREM2 TRPM2 TRPV2 TTC34 TUBA1A TYROBP VAV1 VCAN VIM VSIG4 WAS WDFY4 ZBTB24 ZEB2 ZGLP1 ZNF385A

Column: ADVS-12-2411233-s003.xlsx-DEGs_EMvsE-external_gene_name
Genes (329): A1BG A2M ABCA1 ABI3 ADA2 ADAMDEC1 ADAMTS10 ADGRE1 ADGRE3 ADPRH AIF1 AKT3 ALOX5AP APOE AQP9 ARHGAP22 ARHGAP30 ARHGAP31 ARHGAP9 ARHGDIB BASP1 BCAT1 BCL2A1 BTK C19orf38 C1QA C1QB C1QC C1orf162 C3AR1 C5AR1 C5AR2 CALHM2 CARD9 CCL2 CCL3 CCL3L3 CCL4 CCL4L2 CCL7 CCN2 CCN4 CCR1 CCR5 CD101 CD14 CD163 CD300A CD300E CD300LB CD300LF CD33 CD38 CD4 CD48 CD52 CD53 CD83 CD84 CD86 CD93 CFP CHI3L1 CHIT1 CLEC2B CLEC4E CLEC5A CLEC7A CLK1 CMKLR1 CMTM3 COL23A1 COL8A2 COLEC12 CORO1A CR1 CSF1R CSF2RA CSF2RB CSF3R CSTA CX3CL1 CXCR4 CYBB CYP1B1 CYTH4 DCANP1 DCSTAMP DDIT4 DEPP1 DOCK10 DOCK2 DOCK8 DOK2 DPEP2 DRAM1 EGR1 EGR2 EMILIN1 EMP3 ENG EVI2A EVI2B FABP5 FBXO5 FCAR FCER1G FCGR1A FCGR2A FCGR2B FCGR2C FCGR3A FCN1 FERMT3 FGR FLI1 FLRT2 FLT1 FMNL1 FN1 FOLR2 FPR1 FPR3 FXYD6 FYB1 FZD8 G0S2 GAPT GAS7 GIMAP1 GIMAP4 GIMAP8 GIPC3 GLIPR1 GLIPR2 GMFG GNA15 GNB4 GNG2 GNRH1 GPNMB GPR141 GPR183 GPR34 GPR65 GPR84 GPSM3 GREM1 GSTM1 GYPC HACD4 HAMP HAVCR2 HCK HCLS1 HCST HK3 HLA-DPA1 HLA-DQA1 HLA-DRB5 HOMER3 HPDL HPGDS IGSF6 IKZF1 IL10RA IL16 IL4I1 IL6 IRAK3 ITGAX ITGB2 JAKMIP2 KCTD12 KLHL6 KYNU LAIR1 LAPTM5 LCP1 LCP2 LILRA1 LILRA2 LILRA5 LILRA6 LILRB1 LILRB2 LILRB3 LILRB4 LIMD2 LPL LRRC25 LRRK2 LSP1 LST1 LY86 LY96 MAFB MAP10 MAP4K1 MARCHF1 MARCO MATK MMP9 MNDA MPEG1 MRAS MRC1 MS4A14 MS4A4A MS4A6A MS4A7 MSN MSR1 MT1H MT2A MYO1F MYO1G MYO5A NCF1 NCF4 NCKAP1L NFAM1 NHLRC1 NKAIN3 NLRP3 NRROS NUPR1 OLFML2B OSCAR PARVG PECAM1 PIK3CG PIK3R5 PLA2G7 PLCB2 PLEK PLEKHO1 PLK2 PLTP PRAM1 PREX1 PRKCB PTGS1 PTPN7 PTPRC PTPRO RASAL3 RASGRP3 RASGRP4 RCSD1 RFTN1 RGCC RNASE2 RSRP1 RTN1 S100A8 S100A9 S100B SAMSN1 SASH3 SCIMP SDC2 SELPLG SEMA4A SEMA6B SERPING1 SGK1 SIGLEC1 SIGLEC10 SIGLEC14 SIGLEC7 SIGLEC9 SIRPB1 SIRPB2 SLA SLAMF7 SLAMF8 SLC11A1 SLC12A5 SLC15A3 SLC1A3 SLC2A3 SLC2A5 SLC43A3 SLC8A1 SNX20 SOCS3 SPARC SPI1 SPN SPP1 SRGN ST8SIA4 STAB1 SYNE1 SYT11 TBC1D10C TCF4 TFEC THEMIS2 TIE1 TIFAB TLR1 TLR2 TLR8 TM6SF1 TMEM273 TMEM71 TNFAIP6 TNFSF13B TNFSF14 TRAF3IP3 TREM1 TREM2 TRPM2 TRPV2 TTC34 TUBA1A TYROBP VAV1 VCAN VIM VSIG4 WAS WDFY4 ZBTB24 ZEB2 ZGLP1 ZNF385A

Column: ADVS-12-2411233-s005.xlsx-DEGs_EMvsEF-ensembl_gene_id
Genes (664): A2M AADAC ABCA9 ABCG2 ABI3 ACAD11 ACP3 ADA2 ADAM19 ADAM28 ADAMDEC1 ADAMTS1 ADAMTS10 ADAMTS12 ADAMTS2 ADAMTSL4 ADAP2 ADGRE1 ADGRE3 ADPRH AEBP1 AFP AIF1 AK5 AKR1B10 AKR1B15 AKR1C1 AKR1C2 AKR7L AKT3 ALDH1A3 ALDOB ALOX5AP ALPG AMIGO1 ANKRD22 ANKRD36C ANKRD44 ANPEP ANXA13 APOB APOC2 APOE AQP11 AQP9 ARHGAP9 ARHGDIB ARRB2 AS3MT ASAH2 ATF5 ATP8B2 ATP8B3 ATRN BCL2A1 BCO1 BMAL2 BTK BTN1A1 C1QA C1QB C1QC C1S C1orf162 C3AR1 C4BPA C5AR2 C6orf163 CARD9 CARNS1 CASP1 CASP10 CASP5 CAV1 CBR1 CCBE1 CCDC183 CCDC80 CCL2 CCL3 CCL3L3 CCL4 CCL4L2 CCL7 CCN1 CCN4 CCR1 CCR5 CD101 CD14 CD163 CD226 CD274 CD300A CD300E CD300LB CD300LF CD33 CD36 CD38 CD4 CD47 CD48 CD52 CD53 CD55 CD83 CD84 CD86 CD93 CDH11 CDH24 CDH4 CDKN2A CEACAM8 CEP112 CFAP57 CFH CFL2 CFP CHAC1 CHI3L1 CHIT1 CHP2 CHRD CITED1 CLCA4 CLDN11 CLDN15 CLEC11A CLEC4E CLEC5A CLEC7A CLIC5 CLMP CMKLR1 CNTFR CNTNAP3 COL12A1 COL1A2 COL23A1 COL28A1 COL3A1 COL4A5 COL5A1 COL5A2 COL5A3 COL6A2 COL8A2 CORO1A COX6B2 COX7A1 CPED1 CPM CPO CPXM2 CR1 CREB3L3 CRIP2 CSF1R CSF2 CSF2RA CSF2RB CSF3R CSPG4 CSTA CTCFL CTHRC1 CTSK CTXN1 CXCL1 CXCR3 CYBB CYBRD1 CYGB CYP17A1 CYP1B1 CYP27A1 CYP2B6 CYP2C19 CYP2C9 CYP3A4 CYP4F3 CYP4V2 CYTIP DCANP1 DCSTAMP DDR2 DEFB131A DENND2A DHRS11 DKK3 DLK2 DLL4 DNM1 DOCK2 DOK2 DPEP2 DPYSL3 DUOX2 DUOXA2 E2F7 EDIL3 EGFL7 EMB EMILIN1 EML1 EMX1 ENPP3 ENPP7 ENTPD3 EPB41L3 EPHA8 ERFE ERICH4 ESPL1 ETS1 EVI2A EVPLL F10 F5 FABP2 FADS6 FAM167A FAM227A FAT2 FAXDC2 FBN1 FBXW10 FCAR FCER1G FCGR1A FCGR2A FCGR2B FCGR3A FCN1 FERMT2 FERMT3 FFAR4 FGD3 FGF2 FGR FHAD1 FHL1 FIBIN FKBP10 FLI1 FLNC FLRT2 FMNL1 FOLR2 FOS FPR1 FPR3 FRMD6 FSTL1 FXYD6 FYB1 FZD8 G6PC1 GAPT GBA3 GGT5 GGTLC3 GIMAP1 GIMAP4 GIMAP6 GIMAP8 GIPC3 GJA1 GLRA2 GNG11 GPNMB GPR141 GPR162 GPR183 GPR34 GPR37 GPR65 GPR84 GRAMD2A GREM1 GREM2 GRHL1 GRID2 GSTA2 GSTM1 HACD4 HACL1 HAPLN2 HAS2 HAVCR2 HCK HCLS1 HCST HDGFL3 HELB HERC5 HGF HK1 HK3 HLA-DMB HLA-DPA1 HLA-DPB1 HLA-DQA1 HLA-DRA HLA-DRB5 HPDL HPGDS HRH2 HS3ST3A1 HSD17B2 ICAM1 ICAM5 IER3 IGF2 IGFBP6 IGFBP7 IGSF6 IKZF1 IL11 IL16 IL1R1 IL33R IL4I1 INPP5J IQCK IRF8 ITGA5 ITGA8 ITGAL ITGAM ITGAX ITGB2 ITGB3 JAKMIP2 JAKMIP3 JUNB KAZN KCNJ3 KHK KIF26A KLHL6 KRT15 KRT23 KRT6A LAIR1 LAMA1 LAPTM5 LARP6 LCN2 LCP1 LCP2 LCT LDOC1 LEMD1 LGALS2 LILRA1 LILRA2 LILRA5 LILRA6 LILRB1 LILRB2 LILRB3 LILRB4 LIPA LOX LOXL2 LPL LRAT LRG1 LRRC10B LRRC25 LRRK2 LSP1 LST1 LY86 MAB21L2 MAF MAGED4B MAN1C1 MAPK12 MARCHF1 MARCO MATK MCTP1 MED12L MEP1B MMP1 MMP10 MMP24 MMP3 MMP9 MNDA MPEG1 MRC1 MRC2 MRO MS4A10 MS4A14 MS4A4A MS4A6A MS4A7 MSR1 MT1G MT1H MT1X MT2A MTTP MUC1 MUC2 MUC4 MYH7 MYO1F MYO1G NAALADL1 NCF1 NCF4 NCKAP1L NECTIN4 NES NEXN NFAM1 NLGN2 NLRP3 NNMT NOS2 NPB NPL NR1I3 NRG1 NRROS NSG1 NTSR1 OIT3 OLFML2B OLR1 OSCAR OTC OTOP2 OXT P2RX6 P2RX7 P2RY4 PALM PARM1 PARVG PCDH18 PCP4L1 PDCD4 PDGFRB PDPN PDZK1 PECAM1 PHLDA1 PHLDB2 PI4K2B PID1 PIEZO2 PIK3CG PIK3R5 PIK3R6 PIM3 PITX1 PKD1L1 PLA2G2F PLAT PLAU PLEK PLXNC1 PMP22 POPDC1 POSTN PPP2R2C PREX1 PRICKLE2 PRKCB PRODH PRSS27 PRUNE2 PTGES PTH2R PTPN7 PTPRC PTPRO PTPRS PTX3 PXDN RARRES2 RASAL3 RASGRP4 RBP2 RCSD1 RFX2 RGCC RGS2 RHBG RHOV RIMS3 RIPOR3 RNASE2 RRAGD RTN1 S100A5 S100A8 S100A9 S100B S1PR3 SACK1A SALL1 SAMSN1 SARM1 SASH3 SBNO2 SCAPER SCIMP SCN4B SELPLG SEMA6A SEMA6B SEMA6C SERPINA1 SERPINA3 SERPINE1 SERPINF2 SERPING1 SFRP5 SGCE SGIP1 SHBG SI SIGLEC1 SIGLEC10 SIGLEC14 SIGLEC7 SIGLEC9 SIRPB1 SIRPB2 SLA SLAMF7 SLAMF8 SLC11A1 SLC12A5 SLC1A3 SLC23A3 SLC25A34 SLC26A3 SLC28A1 SLC28A2 SLC2A5 SLC36A1 SLC37A2 SLC43A1 SLC43A3 SLC46A1 SLC46A3 SLC4A4 SLC5A1 SLC5A11 SLC5A4 SLC6A14 SLC6A19 SLC7A9 SLC9A2 SLC9A9 SMIM24 SMLR1 SMURF2 SNX20 SOAT2 SPARC SPI1 SPINK1 SPMIP6 SPN SPOCD1 SPON2 SPP1 SRGN SRPX SRPX2 SSUH2 ST3GAL4 ST6GALNAC2 ST8SIA4 STAB1 STAB2 STAT5A STC1 STC2 STEAP4 STING1 STMN3 STRIP2 STS SUSD2 SYDE1 TANGO6 TAP2 TBC1D10C TBX2 TCEAL7 TCF21 TEK TFAP2C TFEC TFPI2 TGFB1I1 THBS2 THSD4 THY1 TIAM1 TIE1 TIFAB TIPARP TIPE2 TKFC TLR2 TLR8 TM6SF1 TMEM119 TMEM158 TMEM273 TMEM47 TMEM71 TNFAIP6 TNFAIP8 TNFRSF6B TNFSF8 TPBG TRAF3IP3 TREM1 TREM2 TRPA1 TRPM2 TRPV2 TTC36 TUBA1A TYROBP UGT1A5 UGT2A3 UGT2B7 ULBP2 UNC93A USP2 VASN VAT1L VAV1 VAV3 VEGFC VMO1 VSIG4 VSNL1 VTCN1 VWA1 WAS WDFY4 WNT5A WNT5B XPNPEP2 ZDHHC19 ZEB1 ZG16 ZNF512B

Column: ADVS-12-2411233-s005.xlsx-DEGs_EMvsEF-external_gene_name
Genes (665): A2M AADAC ABCA9 ABCG2 ABI3 ACAD11 ACP3 ADA2 ADAM19 ADAM28 ADAMDEC1 ADAMTS1 ADAMTS10 ADAMTS12 ADAMTS2 ADAMTSL4 ADAP2 ADGRE1 ADGRE3 ADPRH AEBP1 AFP AIF1 AK5 AKR1B10 AKR1B15 AKR1C1 AKR1C2 AKR7L AKT3 ALDH1A3 ALDOB ALOX5AP ALPG AMIGO1 ANKRD22 ANKRD36C ANKRD44 ANPEP ANXA13 APOB APOC2 APOE AQP11 AQP9 ARHGAP9 ARHGDIB ARRB2 AS3MT ASAH2 ATF5 ATP8B2 ATP8B3 ATRN BCL2A1 BCO1 BMAL2 BTK BTN1A1 C1QA C1QB C1QC C1S C1orf162 C3AR1 C4BPA C5AR2 C6orf163 CARD9 CARNS1 CASP1 CASP10 CASP5 CAV1 CBR1 CCBE1 CCDC183 CCDC80 CCL2 CCL3 CCL3L3 CCL4 CCL4L2 CCL7 CCN1 CCN4 CCR1 CCR5 CD101 CD14 CD163 CD226 CD274 CD300A CD300E CD300LB CD300LF CD33 CD36 CD38 CD4 CD47 CD48 CD52 CD53 CD55 CD83 CD84 CD86 CD93 CDH11 CDH24 CDH4 CDKN2A CEACAM8 CEP112 CFAP57 CFH CFL2 CFP CHAC1 CHI3L1 CHIT1 CHP2 CHRD CITED1 CLCA4 CLDN11 CLDN15 CLEC11A CLEC4E CLEC5A CLEC7A CLIC5 CLMP CMKLR1 CNTFR CNTNAP3 COL12A1 COL1A2 COL23A1 COL28A1 COL3A1 COL4A5 COL5A1 COL5A2 COL5A3 COL6A2 COL8A2 CORO1A COX6B2 COX7A1 CPED1 CPM CPO CPXM2 CR1 CREB3L3 CRIP2 CSF1R CSF2 CSF2RA CSF2RB CSF3R CSPG4 CSTA CTCFL CTHRC1 CTSK CTXN1 CXCL1 CXCR3 CYBB CYBRD1 CYGB CYP17A1 CYP1B1 CYP27A1 CYP2B6 CYP2C19 CYP2C9 CYP3A4 CYP4F3 CYP4V2 CYTIP DCANP1 DCSTAMP DDR2 DEFB131A DENND2A DHRS11 DKK3 DLK2 DLL4 DNM1 DOCK2 DOK2 DPEP2 DPYSL3 DUOX2 DUOXA2 E2F7 EDIL3 EGFL7 EMB EMILIN1 EML1 EMX1 ENPP3 ENPP7 ENTPD3 EPB41L3 EPHA8 ERFE ERICH4 ESPL1 ETS1 EVI2A EVPLL F10 F5 FABP2 FADS6 FAM167A FAM227A FAT2 FAXDC2 FBN1 FBXW10 FCAR FCER1G FCGR1A FCGR2A FCGR2B FCGR2C FCGR3A FCN1 FERMT2 FERMT3 FFAR4 FGD3 FGF2 FGR FHAD1 FHL1 FIBIN FKBP10 FLI1 FLNC FLRT2 FMNL1 FOLR2 FOS FPR1 FPR3 FRMD6 FSTL1 FXYD6 FYB1 FZD8 G6PC1 GAPT GBA3 GGT5 GGTLC3 GIMAP1 GIMAP4 GIMAP6 GIMAP8 GIPC3 GJA1 GLRA2 GNG11 GPNMB GPR141 GPR162 GPR183 GPR34 GPR37 GPR65 GPR84 GRAMD2A GREM1 GREM2 GRHL1 GRID2 GSTA2 GSTM1 HACD4 HACL1 HAPLN2 HAS2 HAVCR2 HCK HCLS1 HCST HDGFL3 HELB HERC5 HGF HK1 HK3 HLA-DMB HLA-DPA1 HLA-DPB1 HLA-DQA1 HLA-DRA HLA-DRB5 HPDL HPGDS HRH2 HS3ST3A1 HSD17B2 ICAM1 ICAM5 IER3 IGF2 IGFBP6 IGFBP7 IGSF6 IKZF1 IL11 IL16 IL1R1 IL33R IL4I1 INPP5J IQCK IRF8 ITGA5 ITGA8 ITGAL ITGAM ITGAX ITGB2 ITGB3 JAKMIP2 JAKMIP3 JUNB KAZN KCNJ3 KHK KIF26A KLHL6 KRT15 KRT23 KRT6A LAIR1 LAMA1 LAPTM5 LARP6 LCN2 LCP1 LCP2 LCT LDOC1 LEMD1 LGALS2 LILRA1 LILRA2 LILRA5 LILRA6 LILRB1 LILRB2 LILRB3 LILRB4 LIPA LOX LOXL2 LPL LRAT LRG1 LRRC10B LRRC25 LRRK2 LSP1 LST1 LY86 MAB21L2 MAF MAGED4B MAN1C1 MAPK12 MARCHF1 MARCO MATK MCTP1 MED12L MEP1B MMP1 MMP10 MMP24 MMP3 MMP9 MNDA MPEG1 MRC1 MRC2 MRO MS4A10 MS4A14 MS4A4A MS4A6A MS4A7 MSR1 MT1G MT1H MT1X MT2A MTTP MUC1 MUC2 MUC4 MYH7 MYO1F MYO1G NAALADL1 NCF1 NCF4 NCKAP1L NECTIN4 NES NEXN NFAM1 NLGN2 NLRP3 NNMT NOS2 NPB NPL NR1I3 NRG1 NRROS NSG1 NTSR1 OIT3 OLFML2B OLR1 OSCAR OTC OTOP2 OXT P2RX6 P2RX7 P2RY4 PALM PARM1 PARVG PCDH18 PCP4L1 PDCD4 PDGFRB PDPN PDZK1 PECAM1 PHLDA1 PHLDB2 PI4K2B PID1 PIEZO2 PIK3CG PIK3R5 PIK3R6 PIM3 PITX1 PKD1L1 PLA2G2F PLAT PLAU PLEK PLXNC1 PMP22 POPDC1 POSTN PPP2R2C PREX1 PRICKLE2 PRKCB PRODH PRSS27 PRUNE2 PTGES PTH2R PTPN7 PTPRC PTPRO PTPRS PTX3 PXDN RARRES2 RASAL3 RASGRP4 RBP2 RCSD1 RFX2 RGCC RGS2 RHBG RHOV RIMS3 RIPOR3 RNASE2 RRAGD RTN1 S100A5 S100A8 S100A9 S100B S1PR3 SACK1A SALL1 SAMSN1 SARM1 SASH3 SBNO2 SCAPER SCIMP SCN4B SELPLG SEMA6A SEMA6B SEMA6C SERPINA1 SERPINA3 SERPINE1 SERPINF2 SERPING1 SFRP5 SGCE SGIP1 SHBG SI SIGLEC1 SIGLEC10 SIGLEC14 SIGLEC7 SIGLEC9 SIRPB1 SIRPB2 SLA SLAMF7 SLAMF8 SLC11A1 SLC12A5 SLC1A3 SLC23A3 SLC25A34 SLC26A3 SLC28A1 SLC28A2 SLC2A5 SLC36A1 SLC37A2 SLC43A1 SLC43A3 SLC46A1 SLC46A3 SLC4A4 SLC5A1 SLC5A11 SLC5A4 SLC6A14 SLC6A19 SLC7A9 SLC9A2 SLC9A9 SMIM24 SMLR1 SMURF2 SNX20 SOAT2 SPARC SPI1 SPINK1 SPMIP6 SPN SPOCD1 SPON2 SPP1 SRGN SRPX SRPX2 SSUH2 ST3GAL4 ST6GALNAC2 ST8SIA4 STAB1 STAB2 STAT5A STC1 STC2 STEAP4 STING1 STMN3 STRIP2 STS SUSD2 SYDE1 TANGO6 TAP2 TBC1D10C TBX2 TCEAL7 TCF21 TEK TFAP2C TFEC TFPI2 TGFB1I1 THBS2 THSD4 THY1 TIAM1 TIE1 TIFAB TIPARP TIPE2 TKFC TLR2 TLR8 TM6SF1 TMEM119 TMEM158 TMEM273 TMEM47 TMEM71 TNFAIP6 TNFAIP8 TNFRSF6B TNFSF8 TPBG TRAF3IP3 TREM1 TREM2 TRPA1 TRPM2 TRPV2 TTC36 TUBA1A TYROBP UGT1A5 UGT2A3 UGT2B7 ULBP2 UNC93A USP2 VASN VAT1L VAV1 VAV3 VEGFC VMO1 VSIG4 VSNL1 VTCN1 VWA1 WAS WDFY4 WNT5A WNT5B XPNPEP2 ZDHHC19 ZEB1 ZG16 ZNF512B
